Paper: PMC10192437
Gene lists read by software from the paper's tables and supplementary files (Rummagene). Names were converted to human gene symbols, whatever the organism studied; row order is not kept.

Column: mmc2.xlsx-Table_S2-Unnamed_1
Caption: Supplementary Tables S2
Genes (182): DMKN, IL11, ADAM12, NRCAM, NRP1, WNT7A, THBD, FBN2, DPF1, TOX, THBS1, NRP2, ABCG2, PADI4, TRIM39-RPP21, HBEGF, ABHD14A-ACY1, CTPS1, MYO3A, TIAM2, SLCO4A1, SERF1A, ROR1, POLR1G, IL1B, ITGA1, FLNA, FST, MYLK, PTHLH, ADAMTS15, MOXD1, BMP2, CPA4, GSTM4, IL1A, ENPP1, GRK5, FAT4, PHLDB2, CACNG7, PID1, LHFPL6, S100A3, RBMS3, CGB2, PPFIA4, MYADM, FSIP2, ZNF649, C11orf86, NEXN, BNC1, LAMA3, ANKRD1, MEST, NDRG1, ANKRD37, SERPINB2, H2AB2, PTN, FLI1, CNKSR3, CGB5, TMEM158, CAP2, INSYN2B, HKDC1, PAQR5, CAPRIN2, TNC, LAPTM5, CAV1, STAC, FERMT2, EEF1A2, CGB8, SEMA5B, HMGA2, ST20-MTHFS, GSTP1, IGF2, CPT1A, PCBD1, EVC, HS3ST1, LOC102724200, SRPX, PFKFB4, LOXL2, NRG1, ZNF300, GYPE, ERBB4, UPP1, SULF2, HPDL, NCKAP5, PCSK5, ADRB2, LYPD1, COL5A1, CD274, EIF5A2, ADAM19, SRGN, ADAMTS1, PCDH9, RYR3, TGFB2, LAMA1, ADRA1B, CDH2, URGCP-MRPS24, F3, ODC1, SEMA3D, AXL, KLHL4, TFPI2, CXCL2, NOG, CORO7-PAM16, SPOCK1, CXCL3, CCDC152, H4C11, PRKCG, BIN1, DKK1, TCOF1, HPSE, PTX3, ARL4C, LYAR, CTSE, PAPSS2, TIMP3, DDN, DMRT2, STC1, FOXD1, ABCA13, TNFRSF19, GPAT3, KIAA1549L, JAG1, SKIDA1, PDLIM7, APLN, SRM, DACT1, CCBE1, IFFO2, LSAMP, STC2, NTF3, GRB10, FPR3, HYI, PRSS3, ANXA3, GJA1, FLRT2, LPAR1, IL7R, CHST11, TNFRSF10D, CLIC2, NPIPB8, RYR2, SERPINE1, GRB14, KCTD15, NPR3, HYAL4, PGF, HIVEP3, ZNF697, POLR3G, TEX15, PDE10A

Column: mmc3.docx-0-Primer_name
Caption: Supplementary Tables S3
Genes (5): APLN, BNC1, ADRB2, RASAL1, SRCIN1

Column: mmc1.xlsx-Table_S1-Table_S1_CRISPR-Cas9_screening_data
Caption: Supplementary Tables S1
Genes (1462): TANK, ZDHHC2, ATF7IP, POR, FMOD, TMT1B, ACO2, EAPP, AJM1, CDK8, ANXA3, SANBR, CERS4, TMPRSS15, GCG, VSIG8, ABHD14B, LRIT1, GARIN5A, EIF4EBP3, CDPF1, MBTPS2, MYO10, MXD3, TSC1, SLC27A4, HARBI1, KRTAP4-12, BCL9L, PERP, LOXHD1, CYP4F12, ZNF517, COL1A2, GAP43, PIGH, CTNNB1, CALY, GJB7, SLC7A8, TAB2, SLC27A1, FN3K, DPH3, INTS10, NUP62, SCML2, PLEKHG5, EOLA1, TARM1, ANAPC13, GIT1, ZNF302, TPH2, PIGQ, SPG11, WDTC1, HES1, GRXCR1, CYP7B1, BRF1, ITGAX, SCARA5, CD3E, DNAAF11, TDRD12, CCDC185, F12, MYOM1, TUBB, OR2T12, TSEN34, RNASE8, TELO2, MEGF6, PDGFB, ELAVL2, CEP112, ATP7A, ACSL3, COQ10B, TDRD7, DLK1, CKS1B, LCOR, WDR25, FITM2, OS9, USH2A, ISM2, RHOH, C8orf82, CPSF4L, ISYNA1, KLF3, CPAMD8, LAMB2, ALOXE3, CELF6, GABARAP, DST, CD151, GRHL2, PTPRQ, ACOT13, TRMO, ICE1, CTSS, UPK3B, SCO2, ZNHIT3, CST5, DCAF4L1, ZGLP1, CHD4, MLLT3, TTI2, PRKCZ, SLC25A18, DMRTA2, FANCM, KRT71, ELMOD2, CFTR, NTNG2, LYZL1, CCNF, ELK4, P3H1, SPATA25, OCIAD2, CPNE6, OR2T27, ZNF281, SRSF12, TGFBR2, NANOS2, H4C7, LLGL1, LRRC25, INO80D, ANKDD1A, TOP2B, LRRC20, NCOA2, TMTC4, RASAL2, HYAL4, PPT1, PLPPR3, TYRO3, GPR3, BPIFA1, ABCA12, CEP85, DCD, HIPK1, PUM1, DBF4B, CFAP107, BCAM, TMPRSS5, TAAR8, RASL11B, IHH, ADGRA1, MYO16, LINGO4, SLC37A2, GRPR, ZNF614, DDX46, ZC3H10, ETS2, ARMCX3, CMTM2, RPL19, TYR, DDX39B, F9, RSAD2, FBF1, CDCA3, BARX2, KRT76, RFC5, BNIPL, DDX52, P2RY2, PYCARD, PDGFRA, FGFR3, RNF185, TGOLN2, TMEM79, FAM177A1, DPH5, SPARCL1, CPLX4, BPIFB6, NINJ1, LAMP1, UACA, TXLNG, MX1, LAMA2, SMIM1, CFAP97, KRIT1, NOL4, ZMYND19, GATM, TAAR6, ZNF581, PPP1R14B, TMEM74B, OR8D4, NEIL2, MPHOSPH10, PITX1, RPL26L1, CST3, OR6C1, OR5I1, KARS1, C1orf210, CNOT4, SRRM2, SAV1, KAT6A, IRF1, ABT1, H3C13, FLOT1, PLAUR, C22orf39, ADK, CSGALNACT1, KATNB1, DPPA3, TCEAL8, DCBLD2, NTF4, DCAF6, SQLE, ABHD15, RPP21, MAFG, ALG8, SCAI, EFCAB13, BNC1, PPM1H, CCDC50, LCLAT1, CCDC137, NR2C2AP, MARCKS, RFX2, CLEC4D, PLA2G12B, FGF2, RETREG1, BAK1, TMEM51, EXOC8, SHKBP1, POLE, MGAT5B, SGSH, ST6GALNAC6, FHIP1B, HLA-DMA, AP3B2, HOPX, PPME1, LEPROT, LRRN3, CHAMP1, TSC22D3, NUP43, SYVN1, ZNF827, FBXO21, PTPN23, OR2D2, PSD, PTPRF, ST6GALNAC1, MATN2, RNMT, PCDHB1, POLR1H, TRIM39, ASB11, EXOC3L2, LDLRAD2, PIRT, MRPS15, NCS1, ATF1, CST1, PRMT1, SEPHS1, AIFM1, SH3RF2, SLC25A14, ENPP7, MBLAC1, MED18, TOR2A, CEP57, THY1, BMS1, PLEKHH1, FECH, SPTBN2, BCL3, SERPINF2, SMIM3, EVA1A, HDDC2, NECAP2, TREML2, STRIP2, DEDD, CCL16, CLCA1, HSD3B2, ANKRD33B, ITPRID2, MYRF, ZNF12, C1QL4, ARID3C, NOS2, TCN2, KDM3B, ACOT1, KCNG4, MRGBP, ELP6, NENF, NEK2, VPS51, PIK3C2G, KHDC4, TMEM132D, SEMG1, LAPTM4B, TAFA4, GDE1, MAP3K9, RLN2, OR10H4, NTRK3, RASL12, ZNF32, PLSCR5, TP53TG5, CNOT2, OR10G3, TFPI2, CHRM4, ZC3H4, IGF2BP2, MMP9, RESP18, SUPT20HL1, CMTM8, GGT6, C2orf42, ABRA, MEGF8, SHISA9, DOK1, SSC5D, FGF20, OPN1LW, WDR38, UROS, SUV39H2, AADACL2, MYH3, SAMD1, ARL15, CYS1, DHRS7B, NAIP, NXPH3, LIPJ, TOMM22, SCUBE2, RND1, ACKR3, HTR4, EVC2, RFFL, TRIP6, PRMT7, CD2, ULBP2, SELENOO, SH3GL2, RTL1, RNF224, OSBP2, NIBAN2, EDN3, APLN, WDR1, GDAP2, S100A14, HNF1A, RPS18, AMN1, C8A, MATK, DNAJB14, ZNF383, TGM7, PRUNE2, ERVFRD-1, MYO1D, DHX37, SUPT20HL2, FLAD1, SRCAP, FKBP5, DERL3, RMND5B, TRIM50, SIGLEC11, RCAN1, GYS1, ENDOG, CEBPZ, PIP5K1C, CENPK, DSTYK, CYSLTR1, ACAD11, PVRIG, PES1, OSR2, CYC1, DEFB112, UPB1, KPRP, NUAK1, KCNU1, TTPA, CHAC2, SNX31, TFR2, TCEAL1, MRPS17, HOXD1, FOXE1, PSKH2, GBP3, STAU2, NANP, MPP3, JUP, URAD, OR52E6, BMP1, YRDC, TMCC1, TRIML2, GFRA3, SP8, ASCL3, TEX12, TUSC3, MT1G, GALT, ZP3, ENTREP1, ST6GAL1, YTHDF1, GRK5, H1-6, ZBP1, PA2G4, MGMT, MTMR7, SLC30A10, GUCY2C, CSNK1G1, GRM6, OR1L4, ADPRHL1, WDR73, ZSCAN29, ZC3H14, TRMT10B, CDKL3, OR4D9, GAD2, MSANTD2, RASL10A, CDNF, SPINK4, MACF1, SGK2, POU6F1, CCNO, PLA2G15, FIS1, C2orf76, HROB, CD163, RBFA, OR6B1, ECHS1, CYP4F3, GSG1L, EXOSC9, VANGL1, A3GALT2, SFRP2, DNAH11, ZNF214, FEM1B, NOAZFP, MED30, PDCD2L, SPATA6L, NRP1, MCUB, RASAL3, BIN2, TMCO6, MET, TREM2, OR8S1, ATG7, SLC22A13, DUOX2, PDE9A, GPR107, VTN, SLC2A6, ARFRP1, SLC39A5, NPAS4, TUBGCP2, PGM1, PIERCE2, TMEM39A, TRIM68, HMOX2, MBD3L1, FRAT1, OR9Q2, PGAP3, MXRA5, NUTM2A, MCF2L, PROB1, OR5T3, C3orf18, SERPINC1, SLC5A9, CYYR1, PARVB, ZNF624, ZBED2, TSPAN17, GALNT13, ZNF217, ITGB2, CTNNA3, CARS1, CACNA1B, RIC8A, ADGRL3, FSTL5, OR4F6, B4GALNT4, JAZF1, APOC4, EPGN, PTPN7, TP53I3, CEP19, CHCHD5, CREG1, ZNF830, FGF4, IQGAP1, IFNA2, FHIP2B, DNAJC22, HOOK3, IFT27, GLRX, CHTF8, ASH2L, TIPE1, MANEAL, SNF8, CCNA2, MRGPRD, OR1L1, GOLT1A, ITGB1BP2, EMD, OR1B1, NEURL1, HP1BP3, PLSCR1, GORASP2, KCNS2, AGPAT1, ANKEF1, HMBS, ALK, PRSS54, VWA5A, DPYSL3, SPRYD4, KRT31, NYAP1, MAK16, LHFPL5, RER1, TCP11L1, OR52N2, MOSPD1, NCAPD3, OR8B4, ASCL5, APOBEC3A, FOXP2, ZFP57, H2BW1, MS4A8, KRTAP17-1, STX16, GLYATL3, EEF1AKMT2, RRP9, FBXO4, C1QTNF8, SMIM5, RUNX1, AMIGO3, TIMP3, BPIFB1, OVOL1, PRF1, NPHS1, DUSP9, SLC7A11, ADM, ITPKA, C2CD4D, FLNB, MVB12A, TRIM16, UTS2B, CLDND2, IL17F, NRTN, RNASE4, TEX261, NUTM2F, PHETA2, PLXNA3, MGAT3, SAP18, EXTL1, FCGR2B, CCNL2, OR8K1, CHAF1B, SPOUT1, CMC2, TIGD7, TACC1, IL2, ZNF775, TBC1D4, SPRR1A, ARHGEF17, RPP30, ATP11C, DCTN5, NLE1, OSTN, CDYL2, MBD2, HTATSF1, PSMB3, EGFL7, ZNF816, PIK3CG, GPR132, ELMO2, DDX55, EBF1, TNFRSF10C, ZNF449, YBX2, PTDSS1, IGSF11, ZFP28, TYMP, GEMIN4, PPP2CA, BAG4, TALDO1, TNFAIP3, EDC3, HDAC6, GCK, SDHAF4, SCARF1, KCNJ14, ENC1, FGFR4, HDHD3, NOX1, ALAD, OR13C5, C5orf46, PGPEP1L, GCKR, LARS1, CHN1, LRRC27, NHLRC4, TAFA3, TMEM278, PPP4R2, SASH3, LSM11, POLR1E, SLC4A10, PHF20, UPP1, AHRR, UNC5CL, SLC66A2, ZNF7, IKZF2, KCNJ2, TCF12, NFKBIE, OR13D1, UCN, KIDINS220, CNP, GRIA3, PPM1J, BOLA3, ADCY5, ATP1B2, LCE3D, OR5AU1, NACC1, RIMBP3, DEF6, FAM107A, HPCAL4, LYN, DNAAF6, LYPLA2, CAVIN3, OR2G2, ZNF169, OXLD1, HS3ST2, XPO7, CAPN11, HSPB1, DPP9, FBXW10B, ARF3, PHKA2, GIMAP4, BEND3, MSI1, CDH26, B3GALT5, C22orf42, INSL5, MARS2, DLC1, ENGASE, TUBB6, TERT, CCL26, ZPR1, SMIM29, GLOD5, SH3D19, PGRMC1, MID1IP1, LDHC, MEF2A, POLR2A, TNFAIP6, FAM114A2, KCTD20, RNF152, CD1B, CLEC12B, LRRTM2, GLUL, NKX3-2, PI3, SLC6A9, ECE1, CSPG4, UNC79, ZNF426, BABAM1, TEDC2, ALG1, BCAR3, SPATA45, APOA4, FAM13B, ANKRD22, TMEM129, KRTAP22-1, FAM43B, FBXL2, SERPINF1, TAS1R1, INTS9, IQSEC2, GABRA3, CCDC134, SLC4A1, AMTN, PNMA1, RNASEH2C, PEAR1, SDE2, MPDU1, CRYBB2, MYB, DVL1, VASN, INO80C, SLC39A3, IFT80, C7orf25, OR7G3, CDX4, OR10G2, LIPT2, STRN4, SLC5A1, ANKRD13A, MIDEAS, TMCC3, ANGPT4, CEBPE, PCBP3, NTSR1, CCDC12, PTPN14, LEPROTL1, UBALD1, OR6P1, CNGA3, BRICD5, SPMIP6, FAM162A, CD55, ETV7, HCRT, GFI1B, KLK4, TMPRSS4, MS4A13, KCND3, CPNE2, LNPEP, NRN1L, WDFY4, CHERP, GLRA1, MAP6, DRC4, GPR173, SP5, SIRPB2, RBM15B, RTKN2, CBLN3, SERPINA6, CFAP47, CCDC174, AR, PRSS3, TSC22D2, COPS7A, TMEM220, CD74, KLRC2, COX5A, MRPS6, FARP2, C2CD4C, FASTKD5, OR6C6, SRC, CLPTM1, CAP1, EXTL3, PDPN, SDF4, NOL8, SUSD3, SLC35A4, GUCY1A2, TWIST2, YTHDF3, STARD10, AMMECR1, GTF3C4, ABHD16A, NMRK2, CHRNA10, OR10A5, ZNF268, FAM221B, AARD, TRIM31, SECISBP2, GOLGA5, KCNK4, PRKCG, IL21R, HPDL, CD58, ATP6V1G3, OAS1, RRS1, RANGAP1, LCN1, LONP1, NKAIN4, PAM16, HIF3A, CCHCR1, TMEM35B, PCP2, INPPL1, SPINK6, MPEG1, UBE2U, DSPP, FGF23, MSR1, CHPF2, RNF34, PRDX4, HNRNPH3, POLR3D, PCDH11X, LIG4, MGAT4A, CIAO1, IRX2, CRYBA2, GALNT9, S100A9, ATG4B, RS1, CHMP6, LGALS2, TBX10, GPSM3, WNT9A, CACNA1I, DNASE1, MEX3A, AFDN, ZNF219, GLT1D1, RNF6, AKAP13, SKA1, SENP1, ADGRG6, CST11, KIF2B, CDKAL1, ZNF81, DRD1, PLSCR2, MDM4, TTBK2, MAB21L3, NLRP4, MAPK8IP1, VN1R4, ZNF670, ESCO1, CGGBP1, ZNF138, EMC6, TMEM171, S100A11, AP2M1, GRB2, CWH43, SIL1, MSL2, SLC38A10, GRID1, ACHE, TAS2R14, S1PR1, KPNA5, OR5H2, ABRACL, PIDD1, LCN10, CEP44, TEX264, NEUROG1, ARHGAP26, YIPF3, HSD11B1L, SCARB2, RPP38, RBBP7, NAGA, LYNX1, RAB31, HSPA4, TMEM239, TM2D3, YOD1, CSHL1, NEDD4, DFFB, OR51A2, TRIM64, MC1R, YEATS4, GRIK5, ANXA6, DCLRE1C, MED16, TMEM150B, ZNF185, OR13A1, N4BP3, TRPM4, GRM1, PRKD3, ALKBH8, LNPK, UBQLN4, C12orf75, TTC16, PLCD4, SCARF2, STK36, ARPC1A, TPBGL, KCNJ16, DRD4, KCNQ2, CHRNA2, GPCPD1, MRM1, TFEB, ZNF462, GJB5, KHDC1L, PSPC1, ENPP1, CIMAP1B, HMOX1, MEST, CARD14, PHF13, PSENEN, POT1, NT5C3B, TECTB, POGLUT3, AGPAT4, PIGR, PRAMEF4, TADA3, CORO6, PABPN1L, BCAN, ASF1B, C2orf68, SNX13, OSGIN1, AKT1, CHD8, ARHGAP27, PABIR1, ARHGEF10L, TMC4, ZNF607, FOS, MAFB, POLR2G, C1QTNF3, CFAP20DC, CCDC85C, EIF1B, GRHL1, KCTD8, LIPM, SYNE3, CD200R1, SPDYC, GJB4, BEAN1, LRP12, NWD1, HOXB6, WBP2NL, USP49, BMERB1, ALDH8A1, EP300, CIAPIN1, CBX4, TUBD1, TP53INP2, TADA1, FAM9C, CRTC3, CXorf65, PTGDR, RFNG, FUT6, OR2H2, IGSF3, RAB3GAP1, EVC, KANSL1L, FKBP9, RPUSD4, BLNK, OR7G1, NXPE3, KPNA7, TXNDC11, SERPINB12, PHKB, OR10R2, KCNQ4, ASPHD1, CPD, ASNSD1, IFNG, PPL, DTX2, TMEM260, PAQR7, EIF4ENIF1, MRGPRX3, METTL26, FIBIN, KCNJ6, APMAP, SCD5, ZBTB12, ACSM3, SLC25A10, SH3GLB2, KDELR3, ZCCHC3, MRPL32, PARP14, MAP3K6, TTC39B, CEACAM7, TTF2, TRAK2, AKT1S1, C11orf21, CNTF, FRZB, ING2, AGAP1, CRB2, POLDIP2, ROBO1, TXNRD3, SNRPB, SPMAP1, FHL1, DKKL1, NDUFV3, TMEM217, MTRFR, CLPS, RFX4, SH3BGRL3, SNX4, ZFP37, PLAC1, GTPBP10, FTHL17, PFN3, RTL4, USO1, TPTE2, PSMB10, CCR2, PPM1K, UVSSA, MIP, HDAC1, SLC36A3, H3-4, SEMA3F, SSU72, ADAMTSL1, PSMC6, PARM1, FAF2, CD79A, TMEM233, BMF, ADRB2, PKDREJ, NCAN, SMLR1, KLF16, FCRLB, MPPED2, ADSL, SAMD11, COG1, NIPA2, ALKBH3, TMEM134, ZNF565, ODC1, ZSCAN25, BBC3, BRIX1, TRIR, TAS2R8, ADAT1, PNLIPRP3, ZXDC, ZNF585A, TRMU, TYROBP, IL22RA2, GATD3, ACSM2A, ZIC2, ABCA6, TRIM65, NES, ASB7, ZIK1, RAI1, PNP, TUBB1, GAB1, MYCBPAP, CMPK2, NLGN1, CXCR6, SCLY, OR2AT4, TMEM35A, TBC1D22A, FUCA2, ACTN1, COMMD10, IRX5, FDXACB1, SEPSECS, ZNF366, TMED4, CALR, PARP3, MAMSTR, OR5H15, KRTAP10-7, APPL2, USP27X, DCAF12L1, STAG2, IRF9, EEF1E1, SCNN1A, VPS37C, FAS, RARA, CLTCL1, BST2, DCTD, PCDHB9, CTTNBP2, APOBEC3C, GYG1, SNRPA1, LRFN5, ZNF174, IL2RA, NCLN, MORN1, MKX, AFG2B, KLHL25, OSBPL7, BAAT, MYCBP, ROMO1, SNRPN, NFAM1, ZDHHC22, ZNF234, UNC13A, NRK, CDIPT, CPVL, OPRM1, BMP10, THNSL2, LFNG, THOC5, NXPE1, SLCO1A2, AGO2, KREMEN1, PRDM4, COX4I2, AASDHPPT, NLRP10, VAV3, MTPAP, MYOT, RBM17, LHFPL4, HTR6, ARG2, SEMA5A, SPRYD3, NPHS2, MCHR1, EPN1, SLC27A3, ACTBL2, C3orf70, VTI1B, SFRP1, TOGARAM2, TRAM1, TNFRSF21, ALPP, RSPH9, COPS2, KDM7A, DCAF5, TBC1D10C, CACUL1, ZFYVE28, NECAB2, DNAJC21, ARID4B, HDC, DPCD, DUSP28, INTS15, EXOSC4, PNMA8B, MDC1, CNGB3, TARBP2, ASIC5, NUTM2G, UBE2O, TMEM45B, NKAIN2, MACROD1, TP53BP1, FSBP, IFIT1B, NKIRAS2, ZNF700, GJB1, TTC21B, TGM6, FGD5, LSM14B, IFI27L2, GABRR1, POLD1, STRADA, ERN2, GLRX3, AP3S2, STARD5, CLEC17A, SAXO2, LY9, CP, PIP4K2B, BPIFB2, ECSIT, NUP214, ARMCX5-GPRASP2, IL17RA, CRYL1, ZBTB32, TJP1, ETV4, KTI12, OR7E24, RASAL1, UXT, ATR, TMEM204, CDC25A, RRP7A, KLC1, SLC27A6, LCN6, HIP1R, GPS1, MRC2, ZNFX1, NDUFS7, RPS6KL1, GDF5, OSGEPL1, DAGLA, PAK5, HGH1, CHEK1, SPAG5, TWF2, DRC7, CAPN9, ADAMTS5, CD200, SLC35G3, RBMS2, NADSYN1, POU3F2, NASP, FPGS, SEMA3G, SOX1, PCSK7
